Paper: PMC9886283 (part 237 of 238)
Gene lists read by software from the paper's tables and supplementary files (Rummagene). Names were converted to human gene symbols, whatever the organism studied; row order is not kept.

Column: Table1.XLSX-target_module_dn_symbol-Unnamed_237
Caption: Click here for additional data file
Genes (2489): A2M AASS AATF ABCA1 ABCB7 ABCC2 ABCC9 ABCD3 ABCE1 ABCF3 ABHD17B ACACA ACAD10 ACADS ACADVL ACAN ACBD4 ACKR1 ACKR4 ACOT7 ACOT8 ACOT9 ACOX1 ACP2 ACP3 ACSF2 ACSM3 ACTB ACTL6B ACTN4 ACTR1A ACTR1B ACTR8 ADA2 ADAM11 ADAM12 ADAM19 ADAM30 ADAMDEC1 ADAMTS1 ADAMTS6 ADAMTS9 ADCY2 ADD1 ADGRG2 ADGRL4 ADH1A ADH1B ADM ADO ADORA2B ADTRP AFF1 AFG3L2 AGA AGBL5 AGER AGFG1 AGPAT2 AGPAT4 AGPAT5 AGPS AGRN AHCTF1 AHCY AHDC1 AHSA1 AIDA AK1 AK2 AK5 AKAP17A AKAP5 AKAP6 AKAP7 AKAP8 AKAP9 AKIRIN1 AKR7A2 ALAS1 ALDH18A1 ALDH1B1 ALDH3A1 ALDH3A2 ALDH7A1 ALDH9A1 ALDOC ALG3 ALG5 ALG8 ALKBH1 ALOX15B ALOXE3 ALPK1 ALPL AMIGO2 AMOT ANAPC13 ANAPC15 ANGPTL2 ANK1 ANKMY2 ANKRD12 ANO10 ANO2 ANP32A ANP32B ANP32E ANXA4 ANXA7 ANXA9 AOC3 AOPEP AP1M2 AP2M1 AP3B2 AP4E1 AP4M1 AP5Z1 APEH APH1B APIP APLP1 APOBR APOD APP APPL2 APRT AQR ARAF ARAP1 ARF5 ARF6 ARFIP2 ARHGAP24 ARHGAP32 ARHGAP33 ARHGAP4 ARHGAP44 ARHGDIA ARHGEF2 ARHGEF28 ARHGEF6 ARK2N ARL14 ARL2 ARL3 ARL4C ARL6IP1 ARL6IP4 ARL6IP5 ARMCX3 ARMCX5 ARMH3 ARNT2 ARPC1B ARPC5 ARPC5L ARSA ARSD ARVCF ASB13 ASF1A ASF1B ASGR1 ASH2L ASIC2 ASIC3 ASMTL ASNS ASNSD1 ASPH ASPHD1 ASPM ASPN ASPSCR1 ASRGL1 ATF1 ATG2A ATG9A ATMIN ATP11B ATP13A2 ATP13A3 ATP1B1 ATP2A3 ATP2B2 ATP2C1 ATP2C2 ATP5F1E ATP5IF1 ATP5MC1 ATP5MC3 ATP5MF ATP5PO ATP6AP1 ATP6AP2 ATP6V0A2 ATP6V0B ATP6V0E1 ATP6V0E2 ATP7A ATP8B2 ATPAF2 ATR AURKA AURKB AVPR1A B3GALT2 B3GNT4 B4GAT1 BAAT BABAM1 BABAM2 BACE2 BAD BAG1 BAG2 BAG3 BAG5 BAIAP2 BAIAP3 BATF BATF3 BAZ1A BAZ1B BBIP1 BBLN BBS9 BCAS3 BCAT2 BCL2L10 BDH1 BDH2 BEAN1 BEX1 BFSP1 BICDL1 BIRC5 BLK BLM BLMH BLVRA BLVRB BMERB1 BNC1 BNC2 BNIP2 BNIP3 BOLA1 BPNT2 BRD3 BRD3OS BRINP2 BRMS1 BTF3 BTG2 BTN3A3 BUB1 BUB1B BUB3 BUD23 BUD31 C11orf24 C19orf53 C1QBP C1QTNF1 C1RL C1orf116 C1orf50 C2CD3 C2CD5 C2orf72 C5orf15 C6orf47 C7 C8orf33 C9orf40 CA2 CA8 CA9 CAB39 CABP1 CACNA1H CACNA1I CACNB1 CACNB2 CACNG2 CACNG3 CAD CADM4 CALB1 CALCOCO1 CALML4 CALY CAMKV CAMSAP2 CANT1 CAPN2 CAPNS1 CAPRIN2 CAPZA2 CAPZB CARD14 CARHSP1 CASD1 CASP5 CASP7 CASP9 CASS4 CAST CAV2 CBFB CBLN1 CBX1 CBX5 CBX8 CC2D1A CCDC121 CCDC134 CCDC15 CCDC181 CCDC86 CCDC92 CCL21 CCL23 CCNA1 CCNA2 CCNB1 CCNB1IP1 CCNB2 CCNC CCND1 CCND2 CCND3 CCNF CCNI CCPG1 CCR4 CCR5 CCR7 CCT4 CCT5 CCT6B CCT8 CD151 CD164 CD1D CD2 CD200 CD300C CD320 CD3D CD48 CD5 CD74 CD84 CD93 CDADC1 CDC20 CDC23 CDC25A CDC37 CDC40 CDC42 CDC42EP4 CDC45 CDC6 CDH11 CDH13 CDH8 CDIP1 CDIPT CDK19 CDK3 CDK4 CDK5 CDK6 CDK7 CDKL3 CDKN1A CDKN1B CDKN3 CDS2 CDT1 CEACAM6 CEBPB CELF3 CELSR1 CELSR2 CENPC CENPF CENPI CENPM CENPN CEP170B CEP295 CEP43 CERK CERS2 CES2 CFAP45 CHAC1 CHAF1A CHAF1B CHCHD2 CHD1 CHERP CHFR CHGB CHI3L1 CHM CHMP3 CHMP7 CHN1 CHP2 CHST7 CHTOP CHUK CIAO2B CIAO3 CIDEA CIDEC CINP CISH CITED1 CIZ1 CKAP4 CKAP5 CKB CKMT2 CKS1B CKS2 CLCN6 CLCN7 CLDN5 CLDN8 CLEC5A CLIC2 CLIC4 CLINT1 CLMN CLN8 CLPP CLSTN1 CLTA CLTC CMPK1 CMTM6 CNIH3 CNKSR1 CNKSR2 CNN2 CNN3 CNOT3 CNOT4 CNP CNPY3 CNTN1 CNTRL COA1 COA3 COASY COIL COL13A1 COL17A1 COL18A1 COL1A2 COL5A3 COL8A2 COL9A2 COL9A3 COLEC11 COMMD8 COMMD9 COMT COPG1 COPS3 COPS6 COPS7A COQ4 COQ6 COQ9 CORO1C COTL1 COX15 COX17 COX6B1 COX7A1 COX7B COX7C COX8A COXFA4 CPA3 CPSF6 CRCT1 CREB3L1 CREG1 CRHBP CRIP2 CRK CROCC CRTAM CRTC1 CRTC3 CRY1 CRYAB CRYL1 CS CSE1L CSF2RB CSF3R CSK CSTB CSTF2 CSTPP1 CTAGE9 CTBP1 CTDNEP1 CTLA4 CTNNBIP1 CTNS CTPS2 CTR9 CTSG CTSK CTSV CUEDC2 CUL2 CUL4B CUTC CWH43 CXCL8 CYBC1 CYCS CYP26B1 CYP2C18 CYP2C9 CYP2J2 CYP51A1 CYTH4 CZIB DAD1 DAGLA DALRD3 DBF4 DBI DBN1 DCAF16 DCHS1 DCK DCLK2 DCLRE1A DCP1A DCTD DCTN2 DCTN3 DCTN6 DCTPP1 DDB2 DDN DDO DDR2 DDT DDX24 DDX25 DDX3X DDX46 DDX50 DEAF1 DECR1 DEF6 DEK DENND1B DENND1C DENND4A DENND4C DENND5A DENND6B DENR DERA DERL2 DGCR8 DGKI DGKZ DHCR7 DHRS11 DHRS3 DHRS7 DHX29 DHX30 DHX8 DIAPH1 DICER1 DIMT1 DIP2A DIPK1A DIRAS2 DLG2 DLX5 DMAC2L DMTF1 DMXL1 DNAI7 DNAJA1 DNAJA3 DNAJB2 DNAJB6 DNAJC17 DNAJC9 DNASE1L1 DNM2 DNMT1 DNPEP DOCK2 DOCK4 DOLK DONSON DOP1B DPF1 DPF3 DPH2 DPP3 DPP6 DPYD DRC11 DRC9 DSC1 DSC3 DSTN DTNB DUS1L DUSP4 DUT DYNC1H1 DYNC1I2 DYNC1LI1 DYNC2H1 DYNLL1 DYNLRB1 DYNLT3 DYRK1B E2F1 E2F4 E2F8 EAF2 ECH1 ECI2 ECPAS ECSIT EDEM2 EDF1 EDIL3 EED EFCAB14 EFNA1 EFR3B EHD2 EHD3 EIF1 EIF1AX EIF2B1 EIF2B5 EIF3B EIF3F EIF3H EIF4A1 EIF4A3 EIF4B EIF4E EIF4EBP1 EIF4EBP2 EIF4ENIF1 EIF4G1 EIF4G3 EIF5B ELAC2 ELAVL4 ELL2 ELMO2 ELMO3 ELOA ELOVL1 ELSPBP1 EMC2 EMC6 EMC8 EMCN EML2 EMP3 EMSY ENC1 ENDOG ENO1 ENOSF1 ENOX1 ENPEP ENTPD4 ENTPD6 ENTPD7 ENTREP2 EOGT EPB41L2 EPB41L4B EPB41L5 EPHA2 EPHA4 EPHA5 EPPK1 EPRS1 EPS15 EPS15L1 EPS8L1 ERAL1 ERAP1 ERG28 ERI3 ERLIN1 ERO1A ERO1B ESPL1 ESRP1 ESRRG ETF1 ETFB ETNK1 ETNPPL ETV3 EVA1B EXD2 EXO1 EXOC2 EXOC3 EXOC5 EXOSC4 EXOSC7 EXOSC9 EXT1 EXT2 EYA4 EZH2 EZR F13A1 FABP3 FABP5 FAM110B FAM114A2 FAM120A FAM131B FAM13A FAM149A FAM149B1 FAM162A FAM163A FAM168A FAM184A FAM20B FAM216A FAM50B FAM8A1 FANCC FANCG FARSA FASTKD2 FASTKD3 FAXDC2 FBL FBXL14 FBXO42 FBXO5 FCRL2 FDPS FDX1 FDXR FERMT2 FES FFAR3 FGF2 FGF5 FGF7 FGFR2 FGFR3 FGGY FHL2 FHL3 FILIP1L FKBP3 FKBP8 FKRP FLT1 FLT3LG FMO1 FMO4 FMR1 FNBP4 FOCAD FOLR2 FOSL1 FOXA2 FOXC1 FOXG1 FOXJ3 FOXO4 FPGT FPR1 FRAT1 FRK FRS2 FRZB FSTL3 FTL FUCA1 FUS FUT6 FUT9 FUZ FXR2 FXYD3 FXYD6 FZD1 FZD2 FZD9 G0S2 G6PC3 G6PD GAA GABRD GABRG2 GAD1 GADD45GIP1 GAGE1 GAL3ST4 GALE GALNT7 GANAB GAPVD1 GAR1 GAS6 GATA4 GBP1 GCH1 GCK GDAP1L1 GDF15 GFER GFUS GGA1 GGCX GGNBP2 GID8 GINS2 GJA1 GJB1 GJC2 GLE1 GLRX3 GLRX5 GLT8D1 GMDS GMFG GMIP GMNN GMPPA GNG11 GNG13 GNL3 GOLGA5 GOLGA7 GORASP2 GOSR1 GP5 GPAA1 GPALPP1 GPATCH2 GPATCH2L GPC1 GPD1L GPD2 GPLD1 GPN3 GPR135 GPR157 GPR162 GPR37L1 GPR85 GPRASP1 GPRC5B GPS1 GPX1 GPX7 GRAMD1B GRAP GRB2 GRB7 GREM2 GRHL2 GRIK1 GRIK4 GRM5 GRP GRPEL1 GRSF1 GRTP1 GRWD1 GSDMB GSDMD GSDME GSK3A GSS GSTM4 GSTZ1 GTF2B GTF2E2 GTF2H5 GTF2IRD1 GTF3C3 GTPBP1 GTPBP8 GTSE1 GUCY1A1 GYS2 H1-2 H2AC8 H2BC11 HACL2 HADHB HAPLN1 HAT1 HAUS5 HAX1 HCN2 HDAC1 HDAC9 HDDC2 HDGFL3 HDLBP HECA HEG1 HEMK1 HERC3 HERC5 HES2 HGD HHEX HIF1AN HIGD1A HINFP HIPK2 HIPK3 HLA-DMB HLTF HLX HMBS HMG20B HMGA1 HMGB1 HMGB3 HMGCS1 HMGN1 HMGN2 HMGXB3 HMOX1 HNRNPA1 HNRNPA2B1 HNRNPA3 HNRNPAB HNRNPC HNRNPD HNRNPF HNRNPH1 HNRNPR HNRNPUL1 HOMER3 HOOK2 HOXA10 HOXA2 HOXA4 HOXB2 HOXC6 HOXD10 HOXD11 HPCA HPS4 HRH3 HROB HS6ST1 HSD17B10 HSD17B2 HSD17B4 HSD17B6 HSD17B7 HSD17B8 HSDL2 HSPA14 HSPA2 HSPA4 HSPB1 HSPB3 HSPB7 HSPBP1 HSPD1 HSPE1 HTATSF1 HTN3 HTR1E HYAL1 HYOU1 IARS2 IBTK ICE1 ICMT ID1 IER3 IFIH1 IFITM2 IFNAR1 IFT22 IFT25 IFT52 IFT88 IGF2BP2 IGFBP2 IGSF1 IK IKZF3 IL10RA IL10RB IL11RA IL16 IL17RB IL18R1 IL1RAP IL20RA IL22RA1 IL2RB IL36R ILK ILKAP IMP4 IMPA1 INTS1 INTS14 INTS15 INTS6 INTS9 IQSEC2 IRF2BP1 IST1 ITGA1 ITGAE ITGAM ITGB1BP2 ITGB2 ITGB3BP ITGB5 ITM2B ITM2C ITPA ITPK1 ITSN1 JADE2 JCAD JHY JMJD6 JPH2 JPT1 JTB KALRN KANK2 KANSL1L KAT2A KAT5 KAT6A KATNA1 KCNA5 KCNB1 KCNC4 KCND1 KCNIP2 KCNJ2 KCNJ4 KCNK10 KCNMA1 KCNQ2 KCTD13 KCTD15 KCTD9 KDELR1 KDM1A KDM2A KDM3A KDM3B KDM4B KDM8 KDR KEAP1 KERA KHDRBS1 KHDRBS2 KIAA0319 KIAA0319L KIF14 KIF16B KIF18B KIF1A KIF1C KIF20A KIF20B KIF21B KIF23 KIF2A KIF2C KIF4A KITLG KLF2 KLF3 KLF5 KLF8 KLHDC4 KLHL22 KLHL24 KLHL29 KLHL3 KLHL7 KLRD1 KMT5A KMT5B KPNA2 KPNB1 KRAS KRCC1 KRT10 KRT17 KRT18 KRT32 KRT37 KRT7 L1CAM LACTB2 LAG3 LAIR1 LAMA4 LAMB4 LAMTOR2 LANCL2 LARP4 LARS2 LBH LBR LDAH LDB3 LDHB LDLR LFNG LGALSL LGR4 LHCGR LHPP LHX6 LIG1 LILRB1 LILRB5 LIMD2 LIMK2 LIN7B LINS1 LIPA LMAN2L LMF1 LMNB1 LMO3 LOX LPCAT1 LPCAT3 LPCAT4 LPIN1 LPIN2 LPXN LRBA LRFN3 LRP1B LRP5 LRRC1 LRRC61 LRRK1 LSG1 LSM1 LSM3 LSM4 LSM5 LSM8 LY6E LY6G5C LY6G6C LYRM1 LZTFL1 LZTR1 M6PR MACF1 MACIR MACROH2A1 MAGED1 MAGEF1 MAGEL2 MAK MAK16 MALT1 MAML1 MAN2B1 MANEA MAP2 MAP2K2 MAP2K5 MAP3K4 MAP3K9 MAP4 MAPK11 MAPK14 MAPK1IP1L MAPK6 MAPK8IP2 MAPKAP1 MAPRE2 MARCKSL1 MARCO MARK3 MATK MAZ MBD1 MBNL1 MBTD1 MC4R MCCC1 MCF2L MCFD2 MCM7 MCMBP MCPH1 MCTS1 MDC1 MDH2 MDM4 ME1 MECP2 MECR MED1 MED16 MED23 MED27 MED6 MED8 MED9 MEF2D MEGF6 MEGF8 MEOX1 METAP2 METTL17 METTL22 MFGE8 MGAT2 MGAT4B MGMT MICAL3 MICU1 MICU2 MID1 MID2 MIF MIIP MINAR1 MINDY2 MKNK1 MKNK2 MLF2 MLLT11 MLST8 MMADHC MMD MMP27 MN1 MNS1 MOB3B MOCS1 MPC1 MPC2 MPI MPRIP MPZL1 MRC2 MRFAP1L1 MRGBP MRM3 MROH7 MRPL11 MRPL12 MRPL15 MRPL16 MRPL17 MRPL19 MRPL20 MRPL23 MRPL35 MRPL49 MRPL9 MRPS16 MRPS22 MRPS30 MRPS31 MRPS34 MRPS35 MRTFB MRTO4 MSH2 MSH6 MSL3 MSN MSRB2 MTA1 MTAP MTFR1 MTG1 MTHFD2 MTHFSD MTIF2 MTMR14 MTMR3 MTMR4 MTMR6 MTOR MTR MTSS1 MTUS1 MUL1 MUS81 MVP MX2 MYBPH MYCBP MYCT1 MYD88 MYF5 MYLK3 MYO19 MYO5A MYO6 MYO9B MYOZ2 MZB1 N4BP1 N4BP3 NAAA NAALADL1 NAB1 NACA NACAD NAE1 NAGLU NANS NAP1L1 NAPA NAT10 NBEA NCAPG NCAPG2 NCF2 NCS1 NDC1 NDC80 NDOR1 NDRG2 NDUFA1 NDUFA5 NDUFAF3 NDUFB1 NDUFB3 NDUFB5 NDUFS1 NDUFS3 NDUFS4 NDUFS6 NDUFS8 NEB NECAB2 NEFM NEK4 NELFCD NEMP1 NENF NES NET1 NETO2 NEURL1 NEUROD2 NEUROD6 NF1 NF2 NFASC NFKBIL1 NHLH2 NHP2 NIN NINJ2 NIP7 NIPSNAP2 NISCH NIT2 NKX3-1 NLK NMB NME3 NME4 NMNAT2 NOC2L NOCT NOL11 NOL8 NONO NOP56 NOSIP NOTCH2 NOTCH3 NOTCH4 NPAT NPC2 NPEPPS NPLOC4 NPM1 NPRL3 NPY NR0B2 NR2F2 NR2F6 NR6A1 NRAS NRCAM NRF1 NRG2 NRP1 NRXN3 NSD1 NSD3 NSMF NT5C NT5DC3 NTAN1 NTF3 NTHL1 NTSR2 NUCKS1 NUCLEOLIN NUDT1 NUDT11 NUDT4 NUDT6 NUFIP1 NUP107 NUP210 NUP37 NUP43 NUP58 NUP62 NUP93 NVL NXPH3 OASL OFD1 OGFOD2 OGN OIP5 OLA1 OLFML1 OLFML2A OLFML3 OLIG2 OMG OPA3 OPCML OPRL1 OPTN OR12D3 ORC2 ORM1 OSBPL10 OSBPL1A OSBPL8 OSR2 OXA1L OXSR1 P2RX7 PABPC1 PACC1 PACRG PAFAH1B3 PAICS PAK3 PALM PALMD PAPOLA PAPSS2 PARD6A PARN PARP1 PARP11 PARP2 PAX3 PAXIP1 PBK PCBD1 PCBP2 PCBP4 PCMT1 PCNA PCNT PCNX1 PCSK1 PCYT1B PCYT2 PDCD11 PDCD2 PDCD6IP PDE1B PDE7B PDE9A PDGFB PDHX PDIA5 PDK3 PDLIM4 PDPR PDS5B PDXK PEBP1 PEG10 PEMT PEX5L PFAS PFKFB4 PFKL PFN1 PGAM1 PGAP3 PGD PGF PGLS PGLYRP4 PGM1 PGM5 PGS1 PHACTR1 PHACTR2 PHB1 PHC3 PHF10 PHGDH PHKA2 PHKG1 PHLDB1 PHLPP1 PI3 PI4K2A PID1 PIGG PIGP PIK3R4 PIN4 PIP4K2B PIP5K1A PITPNM1 PITRM1 PKM PKMYT1 PKN2 PKNOX1 PLA2G5 PLA2G7 PLA2R1 PLAAT1 PLCB3 PLCG1 PLCG2 PLCH1 PLCH2 PLCL1 PLCXD1 PLEKHA5 PLEKHB2 PLEKHG6 PLEKHM1 PLEKHM2 PLEKHO2 PLK1 PLPP3 PLXNA3 PLXNB3 PML PMM1 PMP2 PMPCA PMS1 PMVK PNP PNPO POLA1 POLD1 POLD2 POLDIP2 POLR1C POLR2E POLR2F POLR2G POLR2H POLR2I POLR2J POLR2L POLR3C POLR3F POLR3K POMT2 POP5 POT1 POU2AF1 POU2F2 POU3F1 POU3F3 POU6F1 PPARA PPAT PPDPF PPFIBP2 PPIC PPIF PPIH PPM1F PPM1G PPOX PPP1CA PPP1CC PPP1R12B PPP1R13B PPP1R14B PPP1R15A PPP1R3A PPP2R3C PPP2R5A PPP2R5C PPP2R5E PPP3CA PPP3CC PPP4R1 PPP4R3A PPP6R3 PPRC1 PRAMEF10 PRC1 PRDM1 PRDM10 PRDM13 PRDM2 PRDM5 PRDX1 PRDX2 PRDX3 PRDX4 PRDX6 PREB PRF1 PRIM1 PRIM2 PRKAB2 PRKAG1 PRKAR1A PRKAR1B PRKCA PRKCZ PRKN PRKX PRMT1 PRMT5 PROCR PRODH PRORP PRPF4 PRPH2 PRPSAP1 PRR14 PRR36 PRR7 PRSS16 PRSS23 PRSS8 PSAT1 PSEN1 PSKH1 PSMA3 PSMA4 PSMB7 PSMD12 PSMD2 PSMD3 PSMD6 PSMD8 PSMD9 PSME1 PSMG1 PSTPIP1 PTBP1 PTBP3 PTER PTGDS PTGIR PTK2 PTK2B PTMA PTOV1 PTPA PTPN12 PTPN21 PTPN22 PTPN4 PTPN7 PTPRD PTPRH PTPRK PTPRT PTTG1 PUF60 PUM1 PURA PUS1 PUS7 PWP1 PXDC1 PYCR1 PYGL PYGO1 QDPR QSOX1 R3HCC1 R3HDM2 RAB15 RAB23 RAB2A RAB38 RAB3D RAB5A RAB5C RAB6A RAB6B RABIF RAC1 RAD17 RAD23B RAD51AP1 RAD51C RAD9A RAE1 RAI14 RANBP1 RANBP10 RANBP2 RANBP6 RAP1B RAP1GDS1 RAPGEF5 RARRES2 RASA1 RASGRP1 RASL12 RASSF2 RASSF4 RASSF8 RBBP4 RBBP7 RBBP8 RBL1 RBM10 RBM28 RBM3 RBM34 RBM47 RBPMS RCBTB2 RCC1L RCHY1 RCN2 RDH11 RECK RECQL4 REEP5 RER1 RETREG1 RETSAT RFC2 RFC3 RFK RFX3 RFX5 RFX7 RGCC RGP1 RGS13 RGS16 RGS20 RGS4 RGS5 RGS9 RHBDF1 RHBDL1 RHCE RHEB RHOA RHOBTB1 RIGI RIMS1 RIT1 RITA1 RLF RLIG1 RMI1 RNASE6 RNASEL RNF14 RNF141 RNF187 RNF19B RNF2 RNF216 RNF40 RNFT2 RNH1 RNMT RNPEPL1 RNPS1 RO60 ROBO1 ROR2 RORC RPA4 RPGRIP1L RPIA RPL12 RPL15 RPL17 RPL18 RPL19 RPL23A RPL24 RPL26 RPL26L1 RPL27 RPL27A RPL28 RPL31 RPL32 RPL35 RPL35A RPL36 RPL36AL RPL37A RPL38 RPL4 RPL7A RPLP1 RPN1 RPN2 RPP30 RPP38 RPP40 RPRD1A RPS13 RPS14 RPS15A RPS19 RPS2 RPS23 RPS27 RPS27A RPS27L RPS29 RPS3A RPS4Y1 RPS6 RPS6KA2 RPS6KA4 RPS6KA6 RPS7 RPSA RPUSD2 RRAGC RRM1 RRP15 RRP1B RSL1D1 RSRC2 RTCA RTCB RTN2 RTN3 RTRAF RUFY1 RUNX1T1 RUNX2 RUSC1 RUSC2 RUVBL1 RWDD2B RXYLT1 S100A11 S100A3 S100PBP S1PR4 S1PR5 SACM1L SACS SAMD14 SAMD9 SAP18 SAP30BP SARAF SASH3 SBF1 SCAF4 SCAMP2 SCAND1 SCAPER SCARB2 SCARF1 SCML2 SCN2B SCN4A SCNN1A SCP2 SCRN3 SDAD1 SDC1 SDC4 SDHA SDHB SDR39U1 SEC13 SEC14L5 SEC24A SEC24B SEC31A SEC61A1 SELENOP SELENOT SEMA4A SENP3 SENP6 SEPHS1 SERBP1 SERF2 SERPINB13 SERPINB6 SERPINH1 SET SETD5 SF1 SF3B3 SFMBT1 SFPQ SFXN1 SFXN3 SGCD SGK1 SGPL1 SGTA SH2D3A SH3GLB1 SH3TC2 SHCBP1 SHLD2 SHOC2 SHOX2 SIAH1 SIGLEC8 SIGLEC9 SINHCAF SIPA1 SIRT1 SIRT4 SIVA1 SKIC8 SLAMF1 SLC12A5 SLC12A8 SLC14A1 SLC15A1 SLC15A2 SLC16A3 SLC16A5 SLC16A6 SLC17A9 SLC19A2 SLC1A5 SLC20A1 SLC22A5 SLC25A10 SLC25A15 SLC25A20 SLC25A23 SLC25A5 SLC27A5 SLC2A11 SLC2A6 SLC2A9 SLC30A1 SLC30A9 SLC35A2 SLC35B1 SLC35D1 SLC35E3 SLC35F2 SLC35H1 SLC39A4 SLC39A6 SLC4A2 SLC52A1 SLC5A1 SLC6A1 SLC6A11 SLC6A8 SLC6A9 SLC7A1 SLC8A2 SLC9D1 SLIRP SLIT1 SLITRK2 SLITRK3 SMAGP SMARCC1 SMARCD1 SMARCD2 SMARCE1 SMC4 SMG8 SMIM7 SMS SMYD2 SMYD5 SNAPC1 SND1 SNIP1 SNRNP25 SNRNP40 SNRPA SNRPA1 SNRPC SNRPE SNRPN SNW1 SNX1 SNX11 SNX16 SNX2 SNX6 SOCS7 SOD1 SOD3 SORCS3 SORL1 SOS1 SOS2 SOX2 SOX21 SOX3 SP3 SP4 SPACA9 SPAG16 SPAG5 SPAG7 SPAG9 SPATA20 SPATA7 SPATS2L SPC25 SPCS1 SPEG SPG11 SPIN1 SPON2 SPR SPRED2 SPTBN1 SPTBN5 SPTLC1 SQSTM1 SREBF1 SRPK3 SRPRB SRSF3 SRSF5 SRSF6 SSBP1 SSBP2 SSBP3 SSPN SSR1 SSR3 SSR4 SSRP1 SST ST14 STAM STAMBP STARD5 STARD7 STAT2 STAT5A STAU1 STK10 STK24 STK39 STMN1 STOM STON1 STRN STS STUB1 STUM STX16 STX2 STXBP1 STXBP5L SUB1 SUGP1 SULF1 SULT1A2 SUMO3 SUN1 SUPT16H SUPT20H SUPT3H SUV39H1 SUZ12 SV2A SYN1 SYNE1 SYNJ1 SYNRG SYT1 SYT5 SZRD1 TAB2 TACC3 TACSTD2 TADA3 TAF10 TAF1C TAF4 TAF6 TAGLN2 TANK TAOK3 TARDBP TARS1 TASL TATDN2 TAX1BP3 TBC1D1 TBC1D9B TBL2 TBX19 TBX21 TBX5 TCEAL2 TCF15 TCN1 TCTA TCTN3 TDG TDP1 TECR TEK TELO2 TENM3 TERF2IP TES TESK1 TEX264 TFAM TFAP2A TFG TFPI TGFBR1 TGM2 TGM3 THAP1 THAP11 THAP4 THNSL1 THOP1 THY1 THYN1 TIAL1 TIGAR TIMCC TIMM17A TIMM9 TIMP1 TIMP3 TKT TLE1 TLE4 TLE5 TLN1 TLN2 TLR2 TLR6 TM2D3 TM4SF5 TM9SF2 TMBIM1 TMCC2 TMCO1 TMED2 TMED5 TMED9 TMEM106C TMEM11 TMEM126B TMEM127 TMEM135 TMEM147 TMEM14B TMEM151B TMEM160 TMEM161A TMEM176A TMEM248 TMEM35A TMEM38B TMEM39B TMEM59 TMEM62 TMEM80 TMPO TMT1A TMX1 TNFAIP2 TNFAIP8 TNFRSF21 TNFRSF25 TNFRSF4 TNFSF14 TNIK TNIP1 TNN TNNT1 TNNT2 TOM1L1 TOMM34 TOP1 TOR1AIP1 TOR4A TP53AIP1 TP53I3 TPD52L1 TPGS2 TPI1 TPM4 TPST1 TPX2 TRA2B TRABD TRAF3 TRAF5 TRAK2 TRAP1 TRAPPC13 TRAPPC14 TRAPPC2L TRAPPC3 TRAPPC4 TREM2 TRHDE TRIM2 TRIM22 TRIM28 TRIM3 TRIM32 TRIM37 TRIM44 TRIM45 TRIM5 TRIO TRIP11 TRMT112 TRMT1L TRMU TRPM1 TRPM4 TSC22D1 TSC22D2 TSEN2 TSFM TSGA10 TSKS TSLIG3A TSPAN14 TSPAN31 TSPAN4 TSPAN6 TSPAN8 TSPO TSPYL5 TTC1 TTK TUBA8 TUBB TUBB3 TUBB4B TUBGCP4 TULP3 TUT7 TWIST1 TXLNA TYK2 TYMS TYRO3 UAP1 UBA2 UBA52 UBA6 UBA7 UBB UBE2C UBE2D2 UBE2E1 UBE2L6 UBE2S UBIAD1 UBL5 UBTF UBXN6 UCHL3 UCK2 UCP3 UFM1 UGCG UGP2 UIMC1 UNC119B UNC50 UNC5B UPF3B UQCRB UQCRC1 UQCRFS1 UQCRH URM1 UROS USP25 USP27X USP34 USP39 USP5 USP7 UTP11 UTP18 UTP6 VAMP1 VAMP5 VAMP8 VAT1 VBP1 VCL VDAC1 VDAC2 VEGFA VEGFD VGLL4 VHL VILL VPS13B VPS4A VPS51 VPS53 VRK1 WAC WAPL WARS2 WASF2 WASHC3 WASHC4 WASHC5 WASL WDHD1 WDR1 WDR12 WDR43 WDR47 WDR6 WDR62 WDR76 WDR77 WEE1 WHRN WNT4 WRAP53 WSB2 WSCD1 WWOX XBP1 XCL1 XDH XKR8 XPNPEP2 XPO1 XRCC5 XYLT1 XYLT2 YARS1 YBX1 YBX3 YES1 YIF1A YIPF3 YPEL5 YRDC YTHDF2 YTHDF3 YWHAE YWHAZ ZBP1 ZBTB33 ZBTB44 ZC2HC1A ZC3H11A ZC3H12A ZCCHC2 ZDHHC11 ZDHHC24 ZDHHC4 ZDHHC6 ZFAND3 ZFP2 ZFP36 ZFP36L1 ZFP69B ZKSCAN4 ZKSCAN5 ZKSCAN8 ZMPSTE24 ZNF10 ZNF107 ZNF112 ZNF135 ZNF136 ZNF142 ZNF154 ZNF165 ZNF175 ZNF180 ZNF195 ZNF215 ZNF22 ZNF224 ZNF226 ZNF235 ZNF273 ZNF276 ZNF282 ZNF34 ZNF343 ZNF423 ZNF440 ZNF473 ZNF500 ZNF574 ZNF606 ZNF609 ZNF623 ZNF654 ZNF672 ZNF675 ZNF688 ZNF804A ZNF821 ZNF83 ZNF862 ZNHIT3 ZPR1 ZW10 ZWINT
